Source: Rummagene, which extracts columns of genes from supplementary tables. Genes are given as human symbols even where the study used another organism, and not in the table's order.

Genes (43): AQP1, ASCL1, BATF3, BCL2, CNTNAP2, DCX, DGAT1, DLL1, DLL3, ETV1, FGF1, FOXP1, GAP43, GAPDH, HES1, HES5, HOXD10, HOXD4, ID1, ID2, ID3, MAP2, NAV2, NEDD8, NEDD9, NEUROD1, NEUROD2, NEUROD6, NOTCH1, POLR2F, PPIA, RGS2, RORA, RORB, RORC, RXRA, RXRB, RXRG, SLIT1, SPOCK1, SYK, TJP2, TNR
Column: DataSheet1.XLS-Table_S1-SUPP_TABLE_S1_Primers_used_for_quantitative_PCR_of_candidate_genes
Caption: genes and the control housekeeping genes CYPA and POLR2F are described in Supplementary Table **S1**  Click here for additional data file

Genes (33): AQP1, ASCL1, BCL2, CNTNAP2, DCX, DGAT1, DLL1, DLL3, ETV1, FGF1, FOXP1, GAP43, HES1, HES5, HOXD10, HOXD4, ID1, ID2, ID3, MAP2, NAV2, NEDD8, NEDD9, NEUROD1, NEUROD2, NEUROD6, NOTCH1, RGS2, SLIT1, SPOCK1, SYK, TJP2, TNR
Column: DataSheet2.XLS-Sheet1-Unnamed_1
Caption: cellular retinoic acid binding protein 2 (CRABPII; ~25-fold upregulation), regulator of G-protein signaling 2 (RG**S2**)  Click here for additional data file

Paper: PMC4176457
